Paper: PMC8960423
Source: Rummagene, which extracts columns of genes from supplementary tables. Genes are given as human symbols even where the study used another organism, and not in the table's order.

Column: Table_1.DOCX-1-Gene_Name
Caption: chain reaction was used to quantify the specific genes; the primers are listed in **Supplementary Table 1**  Click here for additional data file
Genes (96): KRT15, MPI, RPL14, NDUFA8, KRT14, FCGRT, ADI1, DES, COPB2, CRIP2, IPO5, PEA15, COX6B1, NARS1, RPLP2, RPL39, MPC2, CSRP1, GORASP2, CFI, EFHD2, PRDX4, NUCB2, AIMP1, RPS21, LSM2, PLPBP, DCN, NDUFAB1, C1QC, TUBG2, SYMPK, COX7A2, FAM151B, DPT, C1QBP, AGL, PROC, CUL5, MAN2B1, CAVIN2, FHL1, RPE, LTBP4, KBTBD11, NDRG1, RABGGTA, RAB21, DYNC1I2, LSP1, CAST, CNP, TPM1, DHRS4, TMED7, ALB, TMSB10, FARSB, PNP, CDH1, ACSS2, PCBP2, GET3, CYGB, PZP, ADPRS, RPL37A, TUBA1C, ADGRE5, LGMN, LARS1, GRN, FHL2, MLEC, GLRX, LAMTOR5, SYNM, SPCS3, CCT5, FMOD, KRT18, APOA4, CD44, FBLN5, HDAC2, TMSB4X, APOB, PPL, RPS29, ARHGDIB, C3, SH3BGRL3, TPM2, KRT2, CYBRD1, AKAP12

Column: Table_1.DOCX-2-Gene_Name
Caption: chain reaction was used to quantify the specific genes; the primers are listed in **Supplementary Table 1**  Click here for additional data file
Genes (28): ITIH2, MGAM, C4BPA, PLEKHF1, SERPIND1, HDHD2, KLKB1, STIP1, F2, C8G, SAFB, CD163, PLBD2, NDUFA10, PTGIS, APOC3, PZP, ACSS2, CPN2, ALDH18A1, CPB2, EIF4E, AMBP, VTN, CPQ, ADGRE5, PROS1, NACA

Column: Table_1.DOCX-3-Gene_Name
Caption: chain reaction was used to quantify the specific genes; the primers are listed in **Supplementary Table 1**  Click here for additional data file
Genes (18): DAG1, CHORDC1, RPE, PLOD3, ARHGAP18, CD74, CD93, ATP6V1E1, MPC2, AK2, PRCP, PLPBP, DPT, CKB, STAM, SKIC8, PPL, MCM7
